Source: Rummagene, which extracts columns of genes from supplementary tables. Genes are given as human symbols even where the study used another organism, and not in the table's order.

Genes (6): MMP13 COL1A1 LDHA ACTA2 TAGLN CCN2
Column: ijms-22-06231.nxml--Gene
Caption: MA, USA and Roche Universal Probe and primer pairs for the target genes (See **Table 1**)  PCR Primer SequencesACTA2COL1A1CTGFLDHAMMP13PpargRpl13aTAGLN

Paper: PMC8230133
